Gene lists read by software from the paper's tables and supplementary files (Rummagene). Names were converted to human gene symbols, whatever the organism studied; row order is not kept.

Genes (5): AUTS2, DHX38, FAM171A2, SMG7, PRPF19
Column: 13287_2022_3216_MOESM3_ESM.xlsx-Table_S1-Unnamed_4
Caption: indicating the specificity of the selected sgRNAs we designed for targeting MECP2 (Additional file **3**)  Additional file 3. Examining the potential off-target sites in hESCs

Paper: PMC9795779
